Paper: PMC10293385 (part 1 of 4)
Gene lists read by software from the paper's tables and supplementary files (Rummagene). Names were converted to human gene symbols, whatever the organism studied; row order is not kept.

Column: 12020_2023_Article_3349.pdf-2-FeatureName
Genes (8): ATP5MF BNIP3L GDE1 NKD2 PTTG1IP S100A11 SGCE SKP1

Column: 12020_2023_3349_MOESM1_ESM.docx-1-Gene
Caption: as an internal reference for gene detection. Primer sequences were shown in Supplementary Table **S1**  Supplementary_Material revised
Genes (446): ABCA9 ABCB7 ABCE1 ABI1 ABL1 ACOT13 ACP2 ACSL3 ACTL8 ACVR2A ADAD2 ADAM9 ADAMTSL2 ADAP2 ADAR ADCY8 ADGRD2 ADGRG3 ADH5 AGO2 AJM1 AK3 AK6 AKR1A1 ALDH3A1 ALG9 ANGPTL7 ANKMY2 ANXA4 AP2B1 APLN APLP2 APOLD1 ARF3 ARFIP2 ARHGAP21 ARL15 ARPC3 ASAH1 ASIC4 ASS1 ATF3 ATG4A ATP4A ATP5MF ATP5MJ ATP6AP1 ATP6V1E1 B3GNT8 BARX1 BMP2 BNIP2 C19orf81 C1QBP C1QTNF12 C6orf136 CAT CATSPERH CBX1 CCDC28A CCDC6 CCDC71 CCN1 CD63 CDH16 CDIPT CDRT15L2 CENPM CFAP36 CHAD CHIC2 CHMP4B CHTF8 CLDN14 CMPK1 COL11A2 COMMD9 COMP CPNE9 CRLF1 CRNKL1 CRYBG3 CRYL1 CS CSF3R CSNK2B CSRNP1 CTBS CWC15 CXCL8 CXCR2 CYP11B2 CYREN DAPK3 DDX17 DENND5A DERA DERL2 DHDH DHRS3 DHX15 DKKL1 DLL4 DNAJA1 DNAJB8 DRG1 DROSHA DSG2 DUOXA2 DUSP1 DUSP21 DUSP6 DYNLT1 EBAG9 EBI3 ECI2 EEF1AKMT3 EFR3A EGR1 EID1 EIF3L ELOC EMP3 EPM2AIP1 EPSTI1 EPX EVI2B EXTL1 F2 F8 FAM110D FAM117A FAM53A FBL FBXL19 FCGR3B FCN1 FGF21 FGF3 FKBP1B FKBP9 FNDC8 FOS FOSB FOSL1 FOXB1 FOXJ1 FRMD6 FUT7 GABARAPL2 GADD45G GALNT7 GBX2 GCK GFPT1 GGTLC2 GIMAP4 GKN1 GLRX5 GLT8D1 GLTP GLTPD2 GNG12 GOT2 GPATCH3 GPD1L GPHA2 GPNMB GPX7 GSDME GTF3A GTF3C6 GUCA2A GYS1 HBM HCLS1 HCRT HES7 HEXB HINT2 HLA-DMA HMGN2 HMGN4 HOXC12 HROB HSP90AA1 HSPBAP1 HTRA1 IARS2 ICAM4 IDH1 IER3 IER3IP1 IFIT3 IGFALS IGSF10 IL34 IL6 IMPDH2 INS INTS12 IQCC IQCF5 IRF9 IRX1 ITGAM ITGAV ITGB3BP ITGBL1 JAK1 JSRP1 KDELR2 KDM3B KHDC3L KIAA0319 KIAA1191 KIF20B KLF3 KPNA3 KRT85 LAMP2 LAMTOR5 LCN6 LDHB LDHC LIM2 LPIN1 LRRC56 LRRC58 LSM12 LSM6 LYG2 MAB21L2 MAFB MBNL3 MCCC1 ME2 MED9 MLEC MMP25 MPLKIP MPP1 MRPL45 MTCH2 MTX2 MYOG NAE1 NANOS3 NAPSA NBPF8 NDUFA1 NDUFAB1 NEK10 NEUROG2 NFAT5 NFU1 NIPSNAP3A NKD2 NKIRAS1 NOP53 NOTCH2 NR2C2 NR4A1 NR4A3 NRIP2 NT5C1A NUDT19 NUFIP2 NUP43 OAZ1 OPRD1 PAFAH1B1 PCDH18 PDCD1 PDHB PDIA2 PDZD11 PEPD PERM1 PEX19 PFDN5 PGLYRP2 PGM1 PGRMC2 PHB2 PHETA1 PIGP PIK3R1 PIM3 PINX1 PITPNB PITX3 PJA2 PLA2G4F PLCH2 PLEKHF2 PLP2 PNMT PNPLA5 PPA1 PPFIA3 PPP3R1 PRAM1 PRKAG1 PRR15 PRR7 PRSS35 PRXL2A PSMG1 PTGFRN PTPRH PTRHD1 RAB2B RABL3 RAD21 RBBP8 RBPJ REEP2 RHCG RHOV RNF151 RPL35 RPL36AL RPL7L1 RPS27L RPS6KC1 RPS6KL1 RRAGD RRAS2 RRP9 RWDD2B S100A12 S100A8 S100A9 S100P S1PR5 SACK1G SAR1A SAXO4 SBSN SCAF8 SCARB2 SCUBE1 SEC23B SEC24B SEMA3B SEPTIN10 SESN3 SFRP5 SGMS2 SH3BGRL3 SHANK1 SHPK SHQ1 SHTN1 SIGLEC1 SIK1 SKI SLC24A3 SLC25A46 SLC26A2 SLC41A2 SLC49A4 SLTM SMIM26 SOCS3 SON SOX21 SP1 SPN SPPL2A SPRED3 SQOR SSBP3 SSPN SSR2 SSR3 STAC3 STAG2 STARD7 SUMO3 SVBP SYPL1 TAB2 TAMALIN TBC1D23 TCAP TCF15 TEDC1 TERF2IP TGM2 THBS1 TIMP2 TLCD4 TM4SF5 TMA7 TMEM102 TMEM131L TMEM151A TMEM184C TMEM258 TMEM59L TMEM9B TNFRSF10C TNNC1 TNNI1 TNNI2 TOPBP1 TRABD2B TREM1 TRIM17 TSLIG1 TTC19 TUBB TXNIP TYW3 UBB UBE2D2 UBE2E2 UBE2K UBL3 UBP1 USHBP1 USP3 VEZF1 VKORC1L1 VTI1B WDFY1 WLS WNT8B WTIP XAGE3 YIPF5 YWHAE ZBTB32 ZBTB44 ZDHHC6 ZFAND1 ZFHX4 ZKSCAN8 ZMAT3 ZNF195 ZNF385A ZNF43 ZNF655 ZNF793

Column: 12020_2023_3349_MOESM1_ESM.docx-1-Gene_1
Caption: as an internal reference for gene detection. Primer sequences were shown in Supplementary Table **S1**  Supplementary_Material revised
Genes (484): ABHD14B ACLY ACSL1 ACVR1 ADA2 ADAMTS5 ADD3 ADM AFF1 AIDA AKR1B1 ALDH1A1 ALDH2 ALDH9A1 ALG8 ALOX5AP ALX1 AMZ2 ANG ANKRD49 ANO6 ANXA5 ANXA7 AP3S1 APEX1 APMAP APOL6 ARF4 ARHGAP18 ARL6IP1 ARL6IP5 ARL8B ARPP19 ASAP2 ATG14 ATP1B1 ATP5F1C ATP5MK ATP5PF ATP6V1A ATRAID ATXN1L AXL AZIN1 BCAT1 BEX3 BEX4 BIRC6 BLNK BNIP3 BNIP3L BOK BOLA3 BORCS7 BRD3OS BZW1 BZW2 C14orf119 C15orf61 C17orf58 C1QA C1QB C1QC C1S C3 C6orf120 CAP1 CAPNS1 CCDC69 CCDC80 CCDC86 CCDC92 CCNG1 CD14 CD164 CD209 CD24 CD34 CD46 CD47 CD55 CDC16 CDC50A CDK2AP1 CDV3 CEBPZOS CETN2 CFH CHP1 CHRDL1 CIAO2A CLCN3 CLK1 COL3A1 COL6A3 COLEC12 COPZ1 COX6C COX7A2 COXFA4 CP CPNE3 CREBL2 CREG1 CRLF3 CSF1R CSTA CTSA CTSB CTSC CTSK CTSO CTSS CXCL12 CYBRD1 CYFIP1 DAB2 DAD1 DAPK1 DBI DCTN6 DDHD2 DDOST DEGS1 DEK DHCR24 DIAPH2 DNAJB6 DNM1 DNMBP DPP4 DRAM2 DYNLL1 DYNLT3 ECHDC1 EHBP1 EIF2AK2 EIF2D EIF2S3 EMB ENOPH1 ENPP2 EPB41L3 EPDR1 EPHX1 ERH ETFRF1 EXOC1 F13A1 FAM8A1 FBN1 FCER1G FCGR2B FMO3 FTO FUT8 GALNT1 GALNT12 GDE1 GDI2 GFPT2 GGTA1 GHR GINM1 GJA1 GLO1 GLUD1 GNG10 GNG5 GNPAT GNPDA2 GNPNAT1 GNS GOLGA5 GOLPH3 GORASP2 GPI GPR137B GPR146 GPR34 GPS2 GPX3 GTF2I GXYLT2 H2BC12L HADHB HCAR1 HDGF HECTD3 HIGD1A HMGN3 HNRNPK HPGDS IARS1 IFI16 IL10RA IL13RA1 IQGAP1 IRF2 IRF2BPL IRX3 ISCU ITM2B JTB KARS1 KAT7 KCTD12 KIT KLB KLHDC2 LAIR1 LAP3 LAPTM4A LASP1 LDHA LDOC1 LEPR LEPROT LGMN LILRB5 LIMA1 LIPA LIPT1 LMAN1 LOXL1 LRRN4CL LVRN LY96 LYPLA1 LYVE1 M6PR MAF MAGT1 MAL2 MAN1A1 MAN2B2 MAOA MAP3K1 MARCKS MCUR1 MDH1 MEA1 MEIS1 METTL23 MFF MFSD1 MGLL MGST1 MICU2 MIMS2 MMADHC MMGT1 MOB1A MORF4L1 MPEG1 MPV17 MRC1 MRFAP1 MRPL3 MRPL9 MRPS21 MRPS33 MRPS6 MS4A4A MS4A7 MTHFD1 MXI1 MXRA5 MYCBP2 MYD88 MYL12B NARS1 NCK2 NCOA1 NCOA4 NDFIP1 NDUFA12 NID2 NINJ1 NIPSNAP2 NPC2 NPTN NRIP1 NSA2 NT5C2 NTN4 NUS1 NXT2 OAT OLFML1 OLFML2A OSBPL9 OST4 OXA1L P2RY14 PABPC3 PAM PAN3 PAPSS1 PARK7 PBX1 PCYOX1 PDCD6IP PDGFC PDGFD PDPR PEX11B PFKFB3 PFN2 PHYH PIAS1 PIK3AP1 PKD2 PLA2G2A PLPP1 PLPP3 PLTP POLR2I PPIL3 PPL PPP1CC PPP1R1A PPP3CA PPP6C PPT1 PRDX4 PRDX6 PRKACB PRNP PSMA1 PSMA4 PSMD14 PSMG2 PTDSS1 PTER PTGES3 PTGIS PTP4A2 PTTG1IP R3HDM2 RAB10 RAB8A RAB9A RAP1B RASA1 RBM3 RBM4 RCN1 REEP5 RHOBTB3 RHOQ RNASE4 RNASE6 RNF11 RPL30 RPN2 RRAGA RSPO3 RTL6 RTL8C RTN3 RTN4 RTRAF S100A11 SACM1L SARAF SAT1 SC5D SCP2 SDCBP SEC11A SEC31A SECISBP2L SELENOP SERINC1 SESTD1 SFRP1 SFRP4 SFT2D2 SGCE SH2B3 SH3BGRL SH3GLB1 SHLD2 SKIC3 SKP1 SLC25A1 SLC25A43 SLC2A10 SLC35A1 SLC35A4 SLC40A1 SLC46A3 SLC71A1 SMIM15 SMIM19 SMIM30 SNRPD2 SNRPG SNX10 SNX3 SNX6 SNX9 SOD2 SOX9 SPATA20 SPCS1 SPOCK1 SRP14 SRP9 SRPRA SRPX SRSF6 SSR1 ST13 STAU1 SUCLA2 SUCLG2 SUSD1 TCEAL8 TCF7L1 TDP2 TGFBI TGFBR3 THOC7 THRSP TM9SF2 TMBIM6 TMED2 TMEM131 TMEM138 TMEM14C TMEM167A TMEM214 TMEM230 TMEM50A TNFRSF21 TNFSF10 TOMM20 TOMM5 TOMM70 TOP2B TPRKB TRAM1 TRIM21 TRIM22 TSG101 TSNAX TSPYL5 TSTD1 TUSC1 TXNDC12 UBA3 UBE2E1 UBE2E3 UBQLN1 UCHL3 UCP2 UGDH UHMK1 UQCRFS1 USP54 UTP4 VAMP3 VAMP7 VBP1 VSIG4 WASHC3 WASHC4 WIPI1 WSB2 WWP1 YPEL5 YWHAB YWHAG YWHAQ ZFPM2 ZFR ZIC2 ZMAT2 ZMPSTE24 ZNF217 ZNF275 ZRANB2

Column: 12020_2023_3349_MOESM1_ESM.docx-2-Gene
Caption: as an internal reference for gene detection. Primer sequences were shown in Supplementary Table **S1**  Supplementary_Material revised
Genes (1744): A1BG A2ML1 A4GALT A4GNT AANAT ABCA2 ABCA3 ABCA4 ABCA7 ABCB6 ABCB8 ABCB9 ABCC10 ABCC3 ABCC8 ABCF2 ABCG4 ABCG8 ABHD1 ABHD13 ABHD16A ABHD16B ABHD18 ABLIM2 ABRAXAS2 ABT1 ABTB1 ABTB2 ACAD10 ACADM ACADS ACAN ACAP1 ACHE ACKR5 ACOT11 ACOT7 ACOT8 ACOXL ACRBP ACSM1 ACSM2B ACTL10 ACTL6B ACTL7A ACTL7B ACTL8 ACTL9 ACTR3 ACTRT2 ACY1 ACY3 ADAD2 ADAM11 ADAM8 ADAMTS10 ADAMTS12 ADAMTS13 ADAMTS14 ADAMTS16 ADAMTS7 ADAMTS8 ADAMTSL2 ADAMTSL5 ADAP1 ADCK1 ADCK5 ADCY1 ADCY8 ADGRA1 ADGRB1 ADGRD2 ADGRG3 ADK ADM2 ADM5 ADORA1 ADRA1B ADRA1D ADRA2B ADRA2C ADRB3 ADSL ADSS1 AEN AFF4 AFMID AGAP2 AGBL4 AGER AGK AGRP AGXT AHCTF1 AHI1 AHSA1 AHSP AIFM3 AIPL1 AIRE AJM1 AKAP4 AKAP5 AKAP6 AKAP9 AKR1E2 ALCAM ALDH16A1 ALDH3A1 ALDH3B1 ALDOB ALG1 ALG6 ALK ALKBH4 ALKBH7 ALOX12B ALPG ALPI ALPP ALS2CL ALX3 AMBP AMER1 AMHR2 AMIGO2 AMN AMZ1 ANAPC10 ANAPC13 ANGEL2 ANGPTL4 ANKFN1 ANKMY1 ANKRD10 ANKRD13C ANKRD13D ANKRD2 ANKRD24 ANKRD34A ANKRD35 ANKRD36 ANKRD39 ANKRD53 ANKS3 ANKS6 ANO9 ANTKMT ANXA13 AOAH AP1AR AP1S1 AP2A1 AP3B1 AP5M1 APBB1 APC2 API5 APLN APLP1 APOA4 APOBEC1 APOBR APOC2 APOC3 APOF APOL2 APOL5 APRT AQP6 AQP8 ARAP1 ARFGAP2 ARFRP1 ARHGAP27 ARHGAP33 ARHGAP4 ARHGDIG ARHGEF16 ARHGEF19 ARHGEF9 ARID2 ARID3A ARL16 ARL5B ARL5C ARMC10 ARMC5 ARMC6 ARMC7 ARMC9 ARMH1 ARR3 ARSA ARSF ARSI ARSL ART1 ARVCF ASB1 ASB10 ASB2 ASB6 ASCC3 ASCL5 ASF1A ASGR1 ASGR2 ASH2L ASIC2 ASIC4 ASIP ASMT ASPDH ASPG ASPHD1 ATAD3A ATAD3B ATAD3C ATF1 ATF5 ATG16L1 ATG2A ATG3 ATG4D ATIC ATM ATOSB ATP11B ATP12A ATP13A3 ATP2B1 ATP2B3 ATP2C1 ATP2C2 ATP4A ATP4B ATP5MF ATP5PB ATP6V1B1 ATP6V1B2 ATP6V1H ATP8A2 ATP8B3 ATPAF1 ATXN2L ATXN7 ATXN7L3 AURKAIP1 AURKB AVP AVPR2 AZIN2 B3GALT4 B3GAT3 B3GNT2 B3GNT4 B3GNT6 B3GNT8 B4GALNT2 B4GALNT3 B4GALNT4 B4GALT2 B9D1 B9D2 BAAT BAD BAG4 BAG5 BAHCC1 BAHD1 BAIAP2 BAIAP2L2 BAIAP3 BAK1 BANP BARHL1 BARX1 BAZ1A BAZ2A BBIP1 BBS9 BCAN BCAR1 BCAS1 BCAS4 BCAT2 BCL10 BCL2L10 BCL2L11 BDKRB1 BECN1 BEGAIN BEST1 BEST4 BHLHE22 BHLHE23 BICD2 BICDL1 BIRC5 BIRC7 BIVM BKGD BLK BLOC1S3 BLTP1 BMP7 BMP8A BMP8B BNIPL BOD1L1 BOD1L2 BOLA1 BOLA2 BORCS6 BRD7 BRF1 BRICD5 BRIX1 BRME1 BROX BRSK1 BRSK2 BRWD1 BRWD3 BSND BTBD16 BTBD17 BTF3L4 BTNL2 BUD31 C10orf62 C10orf71 C10orf88 C11orf16 C11orf21 C11orf42 C11orf86 C11orf97 C12orf42 C15orf62 C16orf82 C16orf86 C16orf95 C17orf67 C19orf25 C19orf44 C19orf47 C19orf81 C1QBP C1QL1 C1QTNF12 C1QTNF2 C1QTNF4 C1QTNF6 C1orf159 C1orf174 C1orf35 C1orf53 C1orf74 C20orf141 C20orf144 C21orf58 C21orf91 C22orf31 C2CD4B C2CD4C C2orf69 C2orf72 C3orf18 C3orf22 C3orf38 C4BPB C5AR2 C6orf15 C6orf163 C6orf47 C8G C8orf58 C8orf74 C8orf82 C9orf43 C9orf50 CA5A CA7 CA9 CABP1 CABP2 CABP4 CABP7 CACFD1 CACNA1B CACNA1D CACNA1G CACNA1H CACNA1I CACNA1S CACNA2D2 CACNG1 CACNG2 CACNG3 CACNG5 CACNG7 CACNG8 CACTIN CADM4 CALCA CALCR CALHM3 CALY CAMK2A CAMK2B CAMK2N2 CAMKK1 CAMKV CAMP CAPN11 CAPN5 CAPN7 CAPZB CARD10 CARD11 CARD14 CARD19 CASKIN1 CASP2 CASR CASTOR1 CASTOR2 CATSPERD CATSPERG CBARP CBLC CBX2 CBX8 CCAR1 CCDC116 CCDC13 CCDC136 CCDC142 CCDC150 CCDC154 CCDC185 CCDC22 CCDC24 CCDC27 CCDC28B CCDC33 CCDC40 CCDC61 CCDC63 CCDC71 CCDC78 CCDC8 CCDC85B CCDC88A CCDC88B CCDC9 CCIN CCKAR CCL1 CCL17 CCL22 CCL24 CCL26 CCNE1 CCNF CCNJL CCPG1 CCR10 CCS CCSER2 CCT6A CCT8 CCT8L2 CD276 CD2BP2 CD300A CD300C CD300LB CD320 CD58 CD7 CD70 CD79B CD82 CD8B CDAN1 CDC23 CDC25A CDC34 CDC42SE1 CDC45 CDC73 CDCA3 CDH15 CDH16 CDH22 CDH26 CDH4 CDH7 CDHR2 CDHR5 CDK10 CDK12 CDK20 CDK5R2 CDK5RAP1 CDKL5 CDKN2A CDKN2AIP CDKN2B CDKN2D CDRT15 CDRT15L2 CDX1 CDX2 CDX4 CEACAM3 CEBPE CEBPZOS CEL CELA1 CELA2B CELA3A CELF3 CELSR3 CEMP1 CEND1 CENPA CENPM CENPT CEP131 CEP20 CEP250 CEP97 CERS4 CES4A CFAP100 CFAP107 CFAP126 CFAP206 CFAP410 CFAP45 CFAP47 CFAP58 CFAP61 CFAP65 CFAP73 CFAP92 CFB CGREF1 CHADL CHAF1A CHAF1B CHCHD5 CHCHD6 CHD1 CHD2 CHD5 CHGA CHIA CHIC1 CHID1 CHIT1 CHLSN CHM CHMP1A CHMP6 CHORDC1 CHP2 CHRD CHRDL2 CHRM4 CHRNA10 CHRNA2 CHRNA4 CHRNA6 CHRNB2 CHRND CHRNE CHRNG CHST13 CHST5 CHST6 CHST8 CHTF18 CIAO1 CIB2 CIB3 CIC CILK1 CIMIP2A CITED1 CITED4 CLASP2 CLBA1 CLCF1 CLCN1 CLCN2 CLCN7 CLCNKB CLDN14 CLDN15 CLDN19 CLDN6 CLDN9 CLDND2 CLEC10A CLEC11A CLEC16A CLEC1A CLEC1B CLINT1 CLMB CLN5 CLN6 CLP1 CLPS CLPX CLSTN3 CLTC CLUH CMTM5 CNBD2 CNFN CNGA4 CNGB1 CNIH1 CNIH2 CNNM4 CNOT6L CNPY4 CNTD1 CNTLN CNTN2 CNTROB COA3 COG4 COL13A1 COL19A1 COL20A1 COL23A1 COL26A1 COMMD10 COMMD2 COMMD5 COMP COMTD1 COPA COQ8B CORO1B CORO7 CORT COX19 COX6B2 CPA1 CPA5 CPEB4 CPLANE1 CPLX2 CPLX3 CPNE6 CPNE7 CPNE9 CPSF2 CPT1C CRADD CRAT CRB2 CREB3L3 CREB3L4 CRH CRHR1 CRIP3 CRIPT CRLF1 CRLF3 CRNKL1 CRNN CRP CRTC1 CRX CRYAA CRYBA1 CRYBA2 CRYBA4 CRYBB1 CRYBB2 CRYBB3 CRYBG2 CRYGA CRYGC CRYGD CRYM CSDC2 CSF2 CSF2RA CSF3 CSHL1 CSMD2 CSNK2A2 CSPG4 CST9 CST9L CSTF2T CSTF3 CSTPP1 CTAG2 CTCF CTDSPL2 CTF1 CTIF CTLA4 CTR9 CTRC CTRL CTU2 CTXN1 CUL3 CUL7 CUL9 CWC22 CXCL3 CXCR3 CXorf58 CYB561D1 CYB5R5 CYP11B1 CYP11B2 CYP17A1 CYP2A13 CYP2D6 CYP2W1 CYP46A1 CYP4F12 CYP4F2 CYP4F22 CYSRT1 D2HGDH DACT3 DAGLA DALRD3 DAO DAPK2 DAPK3 DBH DBR1 DCAF10 DCAF13 DCAF15 DCDC2B DCLRE1C DCP1A DCPH1 DCTN2 DCTN4 DCUN1D1 DDC DDN DDX18 DDX28 DDX42 DDX46 DDX49 DDX51 DDX54 DEFA4 DEFB123 DEGS2 DENND2C DENND4A DENND4B DENND6A DFFB DGCR6L DGKZ DHDH DHH DHODH DHRS12 DHRS13 DHRS7 DHRS7C DHX34 DHX37 DHX58 DIO3 DIPK1B DIPK1C DIRAS1 DISP2 DKKL1 DLEC1 DLG1 DLG4 DLGAP2 DLGAP3 DLL3 DLL4 DLX1 DLX4 DMAP1 DMPK DMRTA1 DMRTB1 DMXL1 DMXL2 DNAAF1 DNAAF8 DNAH17 DNAH2 DNAH5 DNAH9 DNAI1 DNAJB8 DNAJC16 DNAJC2 DNAJC4 DNASE1L2 DNLZ DNM2 DNMT3L DNPH1 DNTT DOC2A DOC2B DOCK6 DOCK9 DOHH DOK1 DOK2 DOK4 DOK6 DOLPP1 DPEP1 DPEP3 DPF1 DPH5 DPPA2 DPY19L4 DPYD DPYSL4 DR1 DRC10 DRC12 DRC7 DRD2 DRD3 DRD4 DRG2 DRICH1 DSCC1 DTWD1 DTX3 DTX3L DUOXA1 DUOXA2 DUS3L DUSP15 DUSP2 DUSP21 DUSP26 DUSP6 DUSP9 DUX1 DVL2 DYNC2LI1 DYRK1B DZIP1L E2F4 E4F1 EBF4 EBI3 ECD ECE2 ECEL1 EDC4 EDN2 EEF1A2 EEFSEC EEIG1 EFNB1 EGFL7 EGFR EGLN2 EGR4 EHMT1 EHMT2 EID2 EIF2B1 EIF2S1 EIF3A EIF3E EIF3M EIF4E ELANE ELAVL3 ELF2 ELFN1 ELFN2 ELMO2 ELP6 EMC7 EMD EMID1 EMILIN1 EML2 EML4 EMX1 ENAH ENDOG ENDOV ENHO ENKD1 ENOX2 ENPP7 ENTPD2 EP300 EPCIP EPHA10 EPHB4 EPHX2 EPHX3 EPN1 EPN3 EPO EPOP EPX ERCC2 ERCC3 ERCC5 ERCC6 ERF ERI1 ERMP1 ERN2 ERVH48-1 ESPN ESPNL ESR2 ESRRB ESS2 ESYT2 ETF1 ETNK2 ETV2 ETV4 ETV7 EVA1B EVI5L EVPLL EVX1 EXD2 EXD3 EXOC3 EXOC3L4 EXOC5 EXOSC6 EXTL1 EXTL3 F10 F12 F2 FAAH FAAP100 FAAP20 FABP1 FABP2 FADS2 FAM110D FAM114A2 FAM131A FAM131B FAM131C FAM151A FAM153A FAM167B FAM170A FAM170B FAM171A2 FAM178B FAM181A FAM181B FAM187B FAM194C FAM204A FAM20C FAM217B FAM220A FAM221B FAM229A FAM241B FAM24B FAM3A FAM53A FAM76B FAM91A1 FANCA FANCE FANCL FARSA FARSB FAS FASLG FASTK FATE1 FBF1 FBLL1 FBRS FBXL14 FBXL15 FBXL18 FBXL19 FBXL6 FBXL8 FBXO10 FBXO11 FBXO2 FBXO24 FBXO30 FBXO39 FBXO40 FBXO44 FBXO8 FBXO9 FBXW5 FCF1 FCHO1 FCHSD2 FCN3 FCSK FDXR FERD3L FFAR1 FGB FGD4 FGF11 FGF17 FGF21 FGF22 FGF3 FGF6 FGFR1OP2 FGFR4 FGG FGL1 FHL3 FIBCD1 FIRRM FITM1 FKBP6 FKBP8 FKBPL FKTN FLNC FLYWCH2 FMN2 FNDC10 FNDC8 FOLR3 FOXA2 FOXA3 FOXB1 FOXC2 FOXD2 FOXD3 FOXE1 FOXG1 FOXH1 FOXJ1 FOXL1 FOXN4 FOXO4 FOXP3 FOXS1 FPGS FPGT FRMD1 FRMPD1 FRMPD4 FRYL FSCN2 FSD1 FSHB FSTL3 FTCD FTCDNL1 FTHL17 FUBP1 FUOM FUT1 FUT5 FUT7 FUT8 FUZ FXR1 FXR2 FXYD2 FZD2 FZD9 FZR1 G2E3 G3BP2 GAB4 GABBR2 GABPA GABPB1 GABRD GABRQ GABRR2 GADD45G GADD45GIP1 GAL GAL3ST1 GAL3ST2 GAL3ST3 GALE GALK1 GALNT8 GALNT9 GALR3 GALT GAPVD1 GARIN1B GARIN3 GARIN4 GARIN5A GARIN5B GAS2L2 GATA1 GATA2 GATA4 GATA5 GATAD2B GATC GBP1 GBX1 GBX2 GCAT GCC1 GCFC2 GCGR GCHFR GCK GCKR GCLC GCNT7 GDAP1L1 GDF15 GDF2 GDNF GEMIN4 GEMIN7 GET4 GFER GFI1B GFM1 GFOD2 GFRA2 GFRA3 GFRA4 GGACT GGN GGT7 GGTLC2 GH2 GHRH GHRHR GHRL GHSR GIPC3 GIPR GIT1 GJA3 GJA8 GJB1 GJC2 GJD3 GJD4 GKN1 GLI1 GLI4 GLP2R GLRA1 GLRA2 GLS GLTPD2 GLYCTK GMEB2 GMPPA GMPS GNA15 GNAT1 GNB1L GNB3 GNG8 GNGT1 GNGT2 GNL1 GNRH2 GOLGA2 GOLGA7B GOLM2 GOLT1B GOPC GORAB GOT1 GP9 GPALPP1 GPATCH2 GPATCH3 GPBP1L1 GPC1 GPC2 GPER1 GPHB5 GPN3 GPR135 GPR153 GPR161 GPR162 GPR20 GPR25 GPR26 GPR3 GPR31 GPR32 GPR37L1 GPR39 GPR45 GPR61 GPR62 GPR68 GPR78 GPRC5C GPRIN1 GPRIN2 GPSM1 GPT GPX5 GRAP GRAP2 GRIK1 GRIK4 GRIK5 GRIN1 GRIN2C GRIN3B GRIP2 GRIPAP1 GRK1 GRM2 GRM4 GRM5 GRM8 GRPEL2 GRWD1 GSAP GSC GSC2 GSDMC GSDMD GSG1 GSG1L GSK3A GSX2 GTF2H1 GTF2H4 GTF2IRD2 GTF3C1 GTF3C4 GTPBP10 GTPBP6 GTSE1 GUCA1A GUCA1B GUCA2A GUCA2B GUCY2C GUCY2D GUCY2F GZMM H1-6 H1-7 H1-8 H2AC25 H2AC4 H2AP H2AX H2BC11 H2BC13 H2BC3 H2BW2 H3-4 H4C7 H4C9 HABP4 HACL2 HAGHL HAMP HAND2 HAO2 HAPLN2 HAS1 HASPIN HAUS2 HAUS6 HBM HBZ HCFC1 HCN2 HCN3 HCN4 HCRT HDAC10 HDAC11 HDAC6 HDDC2 HDGFL2 HDHD3 HEATR5A HELZ2 HERC1 HERC4 HERPUD2 HES2 HES4 HES5 HES6 HES7 HEXD HEXIM2 HGFAC HHLA1 HIC2 HIGD1B HIRIP3 HK1 HK3 HKDC1 HLCS HLTF HMBS HMCES HMCN2 HMGB4 HMX1 HNF1A HNF4A HNRNPL HNRNPLL HOATZ HOMER3 HOXA11 HOXA3 HOXA4 HOXA6 HOXA7 HOXB1 HOXB13 HOXB4 HOXB5 HOXB8 HOXB9 HOXC12 HOXC5 HOXD10 HOXD11 HOXD12 HOXD13 HOXD9 HPCA HPCAL4 HPDL HPN HPS3 HPS6 HPX HRH2 HROB HS2ST1 HS3ST1 HS3ST5 HS3ST6 HS6ST1 HSD11B1L HSD17B1 HSD17B14 HSD17B4 HSF2 HSF4 HSPA14 HSPA9 HSPB3 HSPB9 HSPBP1 HSPH1 HTR1D HTR4 HTR5A HTR6 HTR7 HTT HUS1 HUS1B HYAL2 HYAL3 HYCC2 IAH1 IBA57 IBSP IBTK ICAM5 ICE1 ICE2 IDH3A IDUA IER5L IFI27L2 IFI35 IFIH1 IFITM10 IFNAR2 IFNL1 IFNW1 IFT25 IFT57 IFT74 IGF2BP1 IGFALS IGFLR1 IGFN1 IGH IGLON5 IGSF21 IGSF9 IGSF9B IHH IKBKG IKZF4 IKZF5 IL11 IL12RB1 IL13 IL17B IL17C IL17F IL17RE IL1RAPL1 IL20RB IL27 IL3 IL34 IL36A IL36R IL38 IL3RA IL4 IL4I1 IL5 IL9R ILKAP IMMT ING4 INHA INO80 INO80C INPP5K INPPL1 INS INSL3 INSL6 INSRR INSYN1 INTS11 INTS15 INTS3 INTS6 INTS8 INTS9 IP6K1 IPPK IQCC IQCF2 IQCF3 IQCF6 IQCN IQSEC2 IQSEC3 IRF5 IRF9 IRGC IRS4 ISG15 ISLR2 IST1 ISYNA1 ITCH ITGA2B ITGA3 ITGB3BP ITGB7 ITIH1 ITIH4 ITIH6 ITPKA ITPRID1 IZUMO1 IZUMO4 JADE2 JAG2 JAKMIP1 JAML JMJD4 JMJD6 JMY JPH2 JPH3 JRK JSRP1 KANSL1 KANSL1L KAT2A KATNAL2 KATNB1 KATNBL1 KAZALD1 KCMF1 KCNA10 KCNA7 KCNAB2 KCNAB3 KCNC2 KCNC3 KCND1 KCNF1 KCNG1 KCNH1 KCNH2 KCNH3 KCNH4 KCNH5 KCNH6 KCNIP3 KCNJ4 KCNJ9 KCNK16 KCNK4 KCNK7 KCNK9 KCNN1 KCNQ2 KCNQ4 KCNT1 KCP KCTD11 KCTD17 KCTD19 KCTD2 KCTD3 KCTD5 KDF1 KDM1B KDM2B KDM5A KDM5C KDM6A KDM8 KHDC3L KHDC4 KHK KIAA0319 KIAA1328 KIAA1614 KIF14 KIF17 KIF19 KIF1A KIF20B KIF22 KIF25 KIF26A KIF2A KIF2C KIF5C KIFBP KIFC1 KIFC3 KIR2DL1 KIR2DL3 KIR2DS4 KIRREL3 KISS1 KLC3 KLF1 KLF10 KLF16 KLHDC7A KLHL10 KLHL17 KLHL24 KLHL25 KLHL31 KLHL35 KLHL40 KLHL8 KLK1 KLK12 KLK13 KLK14 KLK15 KLK2 KLK3 KLK4 KLK8 KLKB1 KMT2B KNDC1 KPLCE KRABD1 KRAS KRCC1 KREMEN2 KRT16 KRT24 KRT3 KRT32 KRT33A KRT35 KRT4 KRT72 KRT79 KRT81 KRT83 KRT85 KRTAP1-1 KSR2 KXD1 KYAT1 KYAT3 L2HGDH L3MBTL1 LACC1 LAMA1 LAMC2 LAMC3 LAT LBX1 LCAT LCN15 LCN8 LCNL1 LCOR LCP1 LDHC LDHD LELP1 LEMD3 LENG1 LEPROTL1 LETM1 LGALS2 LGALS4 LGALS8 LGI2 LGI3 LGI4 LHFPL3 LHX1 LHX4 LHX5 LHX9 LILRA2 LILRA3 LILRA4 LILRA5 LIM2 LIME1 LIN37 LIN7B LIN9 LNPK MAJIN METTL26 MIGA1 MIGA2 MINDY3 MPIG6B MTRFR NDUFAF8 NIBAN2 NOP53 ODAD1 ODAD3 P3H3 PABIR1 PABIR2 PAXX PEX39 PGBDF PGGHG PHETA1 PIERCE1 PIMREG PLAAT2 POU2AF2 RIMOC1 RIPOR3 RLIG1 SACK1C SACK1E SACK1G SAXO5 SIRAL1 SLC71A2 SLX9 SNORC SPACDR SPATA31F1 SPATA31G1 SPATA31H1 SPATA46 SPEM2 SPMIP6 SPOUT1 SRARP TAMALIN TEDC1 TEDC2 TEKTL1 TEPSIN TMEM267 TOGARAM2 TRAPPC14 TRMT9B TSLIG3A USF3 UTP25 VPS26C VPS50 WDR97 ZFTRAF1 ZSWIM9

Column: 12020_2023_3349_MOESM1_ESM.docx-2-Gene_1
Caption: as an internal reference for gene detection. Primer sequences were shown in Supplementary Table **S1**  Supplementary_Material revised
Genes (1393): ASPNAT C20orf204 CARMIL2 CARMIL3 CATSPERZ CAVIN4 CBY2 CCDC197 CIAO3 CIMAP1A CIMAP1B CIMAP1D COP1 COXFA4L2 CPLANE2 CTXND1 DISP3 DRC3 ELOA ELOA2 GREP1 KMT5C LASP1NB LINGO1 LINGO3 LKAAEAR1 LMBRD1 LMNTD2 LMO1 LMOD2 LMTK2 LOC728743 LOC730098 LONP1 LOXHD1 LPAR5 LPAR6 LPCAT2 LPCAT3 LPGAT1 LPIN3 LRCH4 LRFN1 LRFN2 LRFN3 LRFN4 LRIG3 LRIT1 LRP3 LRP6 LRRC27 LRRC3 LRRC36 LRRC37A3 LRRC40 LRRC43 LRRC45 LRRC4B LRRC56 LRRC57 LRRC58 LRRC71 LRRC72 LRRC73 LRRC74A LRRIQ1 LRSAM1 LRTM2 LSM14B LSM5 LSMEM2 LTA LTB4R2 LTBP3 LTBR LTC4S LTK LTV1 LURAP1 LURAP1L LY6D LY6H LY6K LYG2 LYL1 LYPD1 LYPD5 LYRM7 LYSMD3 LZIC LZTS1 MACROD1 MAFG MAG MAGEA10 MAGEA11 MAGEB1 MALSU1 MALT1 MAML3 MAN1A2 MAN2A1 MAN2C1 MANEA MANEAL MAP1LC3B2 MAP2K7 MAP3K10 MAP3K2 MAP3K6 MAP3K7 MAP4K3 MAP4K5 MAP6D1 MAPK11 MAPK12 MAPK15 MAPK4 MAPK8 MAPK8IP2 MAPK8IP3 MAPRE3 MAPT MARK2 MASP1 MASP2 MAST1 MAST2 MAST3 MAT1A MAT2B MATK MATN1 MATN4 MBD2 MBD3L2 MBD4 MBD6 MBLAC1 MBNL3 MBTPS2 MC1R MC3R MCHR1 MDFI MDFIC MDGA1 MECR MED16 MED22 MED23 MED27 MED31 MED6 MED9 MEGF11 MEGF8 MEIS3 MEPE MESP1 METRN METTL6 MEX3A MEX3D MFAP3 MFN1 MFSD12 MFSD2A MFSD6L MGA MGAT3 MGAT5B MIA MIB2 MICAL1 MICAL2 MICALL2 MID2 MIER3 MIIP MIOX MIS18BP1 MISFA MLC1 MLN MLNR MLST8 MLXIP MLXIPL MLYCD MMAB MMP11 MMP15 MMP17 MMP24 MMP25 MMUT MNMIP1 MNX1 MOB2 MOB4 MOGAT3 MON1A MON2 MORN1 MORN3 MORN5 MOS MOSPD2 MPC2 MPHOSPH10 MPHOSPH6 MPO MPPED1 MPV17L MRFAP1L1 MRM1 MRPL19 MRPL28 MRPL32 MRPL41 MRPL50 MRPL55 MRPS12 MRPS18A MRPS26 MRPS30 MSANTD2 MSANTD3 MSC MSH6 MSL2 MST1 MST1R MT3 MT4 MTERF3 MTF2 MTFP1 MTG1 MTG2 MTMR10 MTNR1B MTREX MTRR MUC13 MUC17 MUC3B MUC4 MUC8 MVB12B MVD MVK MYADML2 MYBL1 MYBL2 MYBPC2 MYBPC3 MYBPH MYCBPAP MYCN MYEF2 MYEOV MYF5 MYH13 MYH3 MYH6 MYH7 MYH7B MYL4 MYL7 MYLK2 MYNN MYO15A MYO18B MYO1A MYO1E MYO1G MYO7B MYOD1 MYOG MYOM2 MYOM3 MYOZ3 MYRF MYSM1 MYT1 MZT2B N4BP1 NAA16 NAA50 NAALADL1 NAB2 NACAD NACC1 NADK2 NAF1 NAGLU NAGS NAIF1 NANOS2 NANOS3 NAPRT NAPSA NAT14 NAT16 NAT9 NBAS NBPF8 NBR1 NCAPH2 NCKAP1 NCKAP5L NCKIPSD NCLN NCOA3 NCOA6 NCOR1 NCR1 NCR2 NCR3 NCS1 NDC80 NDOR1 NDUFA5 NDUFS7 NECAB2 NECAB3 NECAP1 NECTIN1 NEDD1 NEFH NEK1 NEK10 NENF NEU2 NEU4 NEURL1 NEURL4 NEUROD2 NEUROG1 NEUROG2 NEUROG3 NFAM1 NFASC NFE2 NFKBIB NFKBIL1 NGB NGF NHERF4 NHLRC4 NIFK NIM1K NIP7 NIPBL NKAIN1 NKAIN4 NKD2 NKPD1 NKX1-1 NKX2-1 NKX2-3 NKX2-5 NKX2-8 NKX6-1 NKX6-2 NKX6-3 NLE1 NLGN2 NLGN3 NLRC4 NLRP12 NLRP4 NLRP5 NLRP6 NLRP7 NLRP8 NLRX1 NMD3 NME3 NMNAT3 NMRK2 NMU NMUR1 NOA1 NOBOX NOC4L NOMO3 NOP16 NOP9 NOS2 NOS3 NOTUM NOX5 NOXA1 NOXO1 NPAS1 NPAS4 NPAT NPBWR1 NPC1L1 NPFFR1 NPHP4 NPHS1 NPM2 NPM3 NPPA NPPB NPPC NPRL2 NPW NR0B1 NR0B2 NR1I2 NR2C2AP NR2E3 NR2F6 NR5A1 NR6A1 NRARP NRAS NRIP2 NRL NRSN2 NSMF NT5C NT5DC2 NT5DC3 NT5M NTHL1 NTM NTMT1 NTN3 NTN5 NTNG2 NTRK1 NTSR1 NUBP2 NUDT1 NUDT14 NUDT16L1 NUDT18 NUDT22 NUDT4 NUP153 NUP155 NUP205 NUP54 NUP58 NUTM2B NXT2 NYX OAZ3 OBP2A OBP2B OBSCN OCEL1 OCRL OGDHL OGFOD2 OGFR OLA1 OLIG2 OMP ONECUT3 OPA1 OPCML OPLAH OPN1SW OPN3 OPRD1 OPRL1 OR10A4 OR10H1 OR10H2 OR11A1 OR13C4 OR1I1 OR1J2 OR2C1 OR2F1 OR2H2 OR2K2 OR2L2 OR3A1 OR3A2 OR3A3 OR4D1 OR7A17 OR7C2 ORC2 ORM1 OSBP2 OSBPL5 OSBPL7 OSCAR OSGIN1 OSM OTOF OTOP2 OTOR OTOS OTP OTUB2 OTUD4 OTUD7A OVOL3 OXCT2 OXLD1 OXSR1 OXT P2RX2 P2RX3 P2RX6 PACSIN1 PACSIN3 PADI1 PAGE1 PAGE5 PAGR1 PAK1IP1 PALD1 PANX2 PAOX PAPOLG PAQR4 PAQR6 PARD6A PARP10 PARP3 PARP8 PASD1 PATE1 PAX1 PAX2 PAX3 PAX8 PAXBP1 PCBP3 PCDH1 PCDHA10 PCDHA5 PCDHGC4 PCDHGC5 PCNA PCNX4 PCP2 PCSK1N PCSK4 PCSK9 PCYT1B PCYT2 PDCD1 PDCD10 PDCD11 PDE10A PDE1B PDE4A PDE6B PDGFB PDIA2 PDLIM2 PDLIM4 PDLIM5 PDX1 PDZD4 PDZD7 PELI1 PERM1 PES1 PEX1 PEX11G PEX13 PEX16 PFAS PFKFB4 PFKL PFN4 PGAP3 PGBD2 PGD PGK1 PGK2 PGLYRP2 PGP PHACTR4 PHAX PHC1 PHC3 PHF11 PHF19 PHF20L1 PHF7 PHGR1 PHIP PHKB PHKG1 PHLDA2 PHLDA3 PHLDB3 PHOX2A PHRF1 PHYHIP PI16 PIANP PIAS2 PIAS4 PIBF1 PICK1 PIDD1 PIEZO1 PIGG PIGQ PIK3R5 PIKFYVE PINX1 PIP5KL1 PIPOX PITPNM1 PITX1 PITX3 PIWIL1 PKD2L1 PKDREJ PKN1 PKNOX1 PLA2G12B PLA2G15 PLA2G2E PLA2G4F PLA2G6 PLAC1 PLB1 PLCB3 PLCH2 PLD2 PLD4 PLD6 PLEKHA1 PLEKHA3 PLEKHA4 PLEKHF2 PLEKHG3 PLEKHG4B PLEKHG5 PLEKHH3 PLEKHN1 PLG PLIN5 PLK1 PLK3 PLK5 PLPPR2 PLPPR3 PLSCR1 PM20D2 PMEL PMFBP1 PMM1 PMPCB PMVK PNCK PNLIP PNLIPRP1 PNMA3 PNMA6A PNMT PNN PNPLA3 PNPLA5 PNPLA7 PNPT1 POC1A PODXL PODXL2 POGLUT1 POLK POLL POLN POLR1B POLR1C POLR2B POLR2J2 POLR3D POLRMT POMC POMT2 PORCN POU2F2 POU3F2 POU3F4 POU4F3 POU5F1B POU5F2 POU6F1 POU6F2 PPCDC PPFIA3 PPFIA4 PPFIBP1 PPIE PPIL2 PPIL6 PPM1A PPM1B PPM1J PPM1N PPOX PPP1R12C PPP1R15B PPP1R21 PPP1R2C PPP1R37 PPP1R3F PPP2CA PPP2R2C PPP2R5B PPP4R3A PPP4R3B PPP6R2 PPY PQBP1 PRAC1 PRAM1 PRAME PRAP1 PRDM11 PRDM14 PRDM8 PRDX3 PRELID3A PRG2 PRG3 PRICKLE3 PRKACG PRKCE PRKCG PRKD2 PRKRA PRLH PRM2 PRM3 PRMT3 PRMT7 PRMT8 PROC PROCA1 PROP1 PROSER3 PROZ PRP4K PRPF31 PRPF38B PRPF4 PRPF40A PRR15 PRR18 PRR19 PRR22 PRR29 PRR7 PRRC2A PRRC2B PRRG2 PRRT2 PRSS2 PRSS27 PRSS3 PRSS50 PRSS54 PRSS58 PRTN3 PRX PSD PSG5 PSKH1 PSMA2 PSMC4 PSMD12 PSMD13 PSPN PSTK PTAR1 PTBP2 PTCRA PTDSS2 PTGDR2 PTGER1 PTGES2 PTGIR PTH2 PTK2B PTP4A3 PTPA PTPN5 PTPRH PTRH1 PURB PVR PWP2 PWWP2B PXDC1 PYDC1 PYGO2 PYROXD1 PYY QPCTL QRICH2 QSOX2 R3HCC1L R3HDM1 R3HDML RAB11A RAB21 RAB27A RAB33B RAB3GAP1 RAB40A RAB40AL RAB42 RABEP2 RABGAP1L RAC3 RAD23B RAD51D RAD54L RAE1 RAET1E RAF1 RALGAPB RAMP1 RAN RANBP2 RANBP3 RANGRF RAP2C RAPSN RARG RASA2 RASAL3 RASGEF1C RASGRF1 RASGRP2 RASGRP4 RASIP1 RASL10B RAX RAX2 RBBP8NL RBFOX3 RBM18 RBM38 RBM4 RBM4B RBP2 RBP3 RBPJL RC3H1 RCC1 RCE1 RCHY1 RCOR1 RCOR2 RD3 RDH13 RDH16 REC8 RECQL4 REEP2 REEP3 REG3A REG3G REL REM1 RERG RETN RETNLB REXO1 REXO4 RFC4 RFX5 RFX7 RFXANK RGL4 RGS14 RGS16 RGS20 RGS6 RGS9BP RHBDD3 RHBDF2 RHBDL1 RHBG RHCG RHEBL1 RHOBTB2 RHOD RHOF RHOT1 RHOT2 RHOV RHPN1 RIBC2 RICTOR RIMS3 RIMS4 RIN1 RIN3 RIOK2 RIPK2 RIPPLY2 RIT1 RLBP1 RLN3 RMDN3 RMND5B RNASE3 RND1 RND2 RNF103 RNF121 RNF14 RNF149 RNF151 RNF167 RNF168 RNF186 RNF20 RNF207 RNF212 RNF217 RNF25 RNF26 RNF31 RNF44 RNF6 RNGTT RNPEPL1 ROM1 RORA RPA1 RPE RPH3AL RPIA RPL3L RPLP1 RPP25 RPRML RPS6KA3 RPS6KA4 RPS6KB2 RPS6KL1 RPUSD1 RPUSD2 RRAD RRN3 RRP1 RRP15 RRP7A RRP9 RS1 RSBN1 RSL24D1 RSPH6A RSPO1 RSPO4 RSPRY1 RTCA RTEL1 RTF2 RTKN RTL5 RTN4R RTN4RL1 RTP5 RUNDC3A RUSC2 RWDD1 RYBP S100A3 S100A5 S100A7A S100P S1PR2 S1PR4 S1PR5 SACS SAMD1 SAMD10 SAMD11 SAMD14 SAMM50 SAPCD2 SARDH SAT1 SAXO4 SBF1 SBK1 SCAF4 SCAF8 SCAND1 SCAP SCARF2 SCGN SCN2B SCN3A SCNN1B SCNN1D SCP2D1 SCRN2 SCRT1 SCT SCUBE1 SCYL1 SCYL2 SDE2 SDHC SDHD SDSL SEC14L2 SEC14L3 SEC14L4 SEC23IP SEMA3B SEMA3F SEMA4C SEMA6B SEMA6C SEMA7A SENP6 SERPINA10 SERPINA2 SERPINA4 SERPINA6 SERPINF2 SERTAD2 SETD1A SETD5 SEZ6 SFI1 SFRP5 SFTA2 SFTPC SFXN4 SGCA SGMS1 SGPP1 SH2B1 SH2D1A SH2D3A SH2D5 SH3BP1 SH3BP5L SHANK1 SHBG SHC2 SHCBP1L SHD SHF SHH SHISA4 SHQ1 SHROOM1 SIAH1 SIGLEC11 SIGLEC7 SIGLEC8 SIK3 SIM2 SIPA1 SIRT1 SIRT2 SIRT6 SIT1 SIVA1 SIX3 SKIC2 SLAMF9 SLC11A1 SLC12A3 SLC12A4 SLC12A6 SLC12A9 SLC13A4 SLC13A5 SLC16A11 SLC16A5 SLC16A8 SLC18A3 SLC19A1 SLC1A7 SLC22A1 SLC22A12 SLC22A23 SLC22A31 SLC22A6 SLC22A7 SLC22A8 SLC25A10 SLC25A13 SLC25A19 SLC25A26 SLC25A32 SLC25A34 SLC25A4 SLC25A41 SLC25A42 SLC25A44 SLC25A47 SLC25A48 SLC26A1 SLC27A4 SLC27A5 SLC28A1 SLC28A2 SLC29A2 SLC2A11 SLC2A5 SLC2A6 SLC2A8 SLC30A2 SLC30A9 SLC32A1 SLC34A1 SLC34A3 SLC35B3 SLC35C1 SLC35D1 SLC35F5 SLC35H1 SLC36A4 SLC38A3 SLC38A5 SLC38A6 SLC39A3 SLC39A5 SLC3A2 SLC43A2 SLC45A1 SLC45A2 SLC45A3 SLC46A2 SLC49A3 SLC4A7 SLC4A9 SLC52A3 SLC5A11 SLC5A6 SLC66A1 SLC66A2 SLC6A11 SLC6A17 SLC6A19 SLC6A2 SLC6A3 SLC6A7 SLC75A1 SLC7A10 SLC7A3 SLC7A4 SLC8B1 SLC9A2 SLC9A5 SLC9A8 SLCO4A1 SLIT1 SLMAP SLURP1 SLX4 SMAD4 SMARCD3 SMC3 SMC4 SMC5 SMCHD1 SMG5 SMG7 SMIM1 SMIM24 SMIM30 SMIM5 SMNDC1 SMOX SMPD3 SMTNL1 SMTNL2 SMYD1 SNAI1 SNAPC2 SNAPC3 SNCB SNCG SNPH SNRNP40 SNRPD3 SNTA1 SNTG2 SNW1 SNX13 SNX14 SNX22 SNX32 SNX8 SOAT1 SOCS1 SOCS4 SOCS5 SOHLH1 SORCS2 SOX1 SOX14 SOX15 SOX18 SOX2 SOX21 SOX3 SP2 SP3 SP5 SP6 SP8 SPACA3 SPACA4 SPAG11A SPAG8 SPANXB1 SPAST SPATA19 SPATA21 SPATA24 SPATA3 SPATA31E1 SPATA33 SPATC1 SPATS2L SPC24 SPEF1 SPEM1 SPHK2 SPIN2A SPN SPNS1 SPNS3 SPOCD1 SPOPL SPPL2A SPPL2B SPPL2C SPR SPRED3 SPRN SPRYD3 SPSB2 SPSB3 SPSB4 SPTB SPTBN2 SPTBN4 SPTBN5 SPTLC2 SPTSSB SRD5A2 SRD5A3 SREBF1 SREBF2 SREK1 SREK1IP1 SRL SRMS SRPK2 SRPK3 SRRM3 SSBP1 SSBP4 SSC4D SSC5D SSH2 SSNA1 SSTR1 SSTR2 SSTR3 SSTR4 SSTR5 SSUH2 ST3GAL2 ST3GAL3 ST3GAL4 ST6GALNAC6 ST8SIA2 ST8SIA5 STAB2 STAC3 STAG3 STAM STAR STARD3 STAT1 STC2 STEAP1B STH STK11 STK11IP STK17B STK3 STK32C STK38L STK4 STK40 STMN4 STPG1 STRA6 STRN STX1A STYX SUFU SUGP1 SULT2B1 SULT4A1 SUN2 SUN3 SUN5 SURF2 SURF6 SUSD3 SWSAP1 SYMPK SYN3 SYNDIG1L SYNGAP1 SYP SYT12 SYT5 SYT8 SYT9 TACC3 TACO1 TACR2 TAF1B TAF7 TAF9B TAL1 TAL2 TANK TAS2R14 TAS2R45 TBC1D19 TBC1D21 TBCD TBKBP1 TBL2 TBPL1 TBX1 TBX10 TBX2 TBX3 TBX4 TBX5 TBX6 TBXA2R TCAP TCEA2 TCERG1 TCF12 TCF15 TCF21 TCN2 TCOF1 TCP10L TDG TDRP TECTA TEKT1 TEKT2 TEKT5 TELO2 TENT2 TENT4B TET1 TET2 TEX101 TEX11 TEX13A TEX19 TEX264 TEX28 TEX29 TEX35 TFAP2D TFAP4 TFB2M TMEM272 WHR1
